Paper: PMC11761774
Source: Rummagene, which extracts columns of genes from supplementary tables. Genes are given as human symbols even where the study used another organism, and not in the table's order.

Column: 13018_2025_Article_5517.nxml-Table_1-Name
Genes (5): NEDD4 NEDD4L ITCH WWP1 WWP2
